Gene lists read by software from the paper's tables and supplementary files (Rummagene). Names were converted to human gene symbols, whatever the organism studied; row order is not kept.

Genes (5): GLP1R, STC2, GAPDH, BIRC5, EPO
Column: fimmu-16-1481366.nxml-Table_1-Gene_name

Genes (9): KNG1, IL17RD, SEMA6A, GDF10, GAL, IL11, NR0B1, CSF3R, MASP1
Column: DataSheet1.docx-1-PLXNA1

Genes (9): SLIT1, IKBKE, AQP9, S100A6, FGF9, GLP2R, LIF, SEMA3A, PTGER4
Column: DataSheet1.docx-1-NTS

Genes (9): TFR2, CMTM3, ADRB2, TNFRSF21, EPO, STC2, AR, PTX3, OXTR
Column: DataSheet1.docx-1-GLP1R

Genes (9): IL27, CCL16, PLAUR, NR1I2, NDP, CHGA, GAST, HRG, DEFA5
Column: DataSheet1.docx-1-AZGP1

Genes (8): NRG1, CALCR, MMP9, GHR, IL12A, CCL26, BIRC5, MASP2
Column: DataSheet1.docx-1-CXCL5

Genes (8): TNFRSF11A, CXCL1, PLXNA3, IGF1, KLKB1, KCNH2, TNFSF4, LEFTY2
Column: DataSheet1.docx-1-ESR1

Genes (8): FGF11, CLDN4, PROC, RNASE2, CD79A, CTSE, NDRG1, TGFB1
Column: DataSheet1.docx-1-IL20RA

Paper: PMC12127308
